Gene lists read by software from the paper's tables and supplementary files (Rummagene). Names were converted to human gene symbols, whatever the organism studied; row order is not kept.

Genes (47): TST MKNK2 MEF2D MRPS12 ABRA SLC2A4 PKM ING2 OGT SRPK3 LONRF1 TPI1 PTPMT1 MRPL33 IDH3A PRKAR2A SYNE2 AGL FASN PPM1A MTFP1 ECI2 KGD4 FBP2 PGM1 CALM1 ALDOA PHKG1 PFKM MRPL27 SRGAP2 MYH8 MYOD1 UBE2E3 AKT2 MYH3 DVL1 COX7A2 MRPL30 HSPE1 CALM3 MYF5 FOXO1 MYL11 AFAP1L1 STK11 ATP5PD
Column: 11357_2010_9140_MOESM2_ESM.xls-Supl_Annot2-SYMBOL_used_in_the_text
Caption: baseline samples within a study group with statistical threshold p value <0.05 and |FC| >1.**2**  (XLS 29 kb)

Genes (179): MYBPC2 CLCN7 FBXW4 NCOA3 IRS1 PFKM RAB40B HNRNPM ACTN3 PI4KA ALDOA COL4A3 ATP6V0A1 PER3 RYR1 CIMAP1D RHOBTB1 NUCB2 DES GTF3C1 TEF RBM38 RAB10 MEF2D MAPK12 PGM1 TBC1D22A UBE2G1 TRIP10 PYGM GADD45G ATP2A1 ADH1B MSTN NR1D2 PLVAP ARL6IP4 MED25 DYSF SYTL3 MAPKAPK2 ASB10 PLCG1 QSOX1 FHL3 CAMK2B USP25 PAK1 DDIT4L HGS RCC1L KCNS3 CPE BACH1 RBBP6 SYNPO CCNL2 GPD1 LMOD1 SH3RF2 TESK2 SLC19A2 PTBP1 HBB KLF9 NEDD1 CPEB3 EGF FRS3 YAP1 ARRDC2 HSF2 CNKSR1 CDK11B TSC22D3 CSF3 PLEKHF1 HSPBAP1 NIBAN1 OSBPL7 UNC13B PCED1A MYF6 PPP1R14C PDZRN3 NRIP1 GAMT AMFR MEGF10 CEBPB SRSF5 TLN2 BIN1 CEBPD TFEB RGMA NECAB3 OGT AK1 PLA2G4B SNTB1 BCL2 SLC25A28 PRDM10 MLF1 SLC38A2 USP6 S100A8 PTBP2 TLE1 MAFG COL4A4 CACNG6 FBP2 SRPK3 PER1 PPP2R3B TFIP11 INPPL1 ZFAND5 ZFP36 MYH8 TRIM7 TRIM63 OIP5 PPP3R1 ECEL1 RASD1 RACK1 ABCG1 NDRG2 PRKAG3 UCP3 FBXO32 MYH1 GPD2 SLC25A25 NPEPL1 MSS51 PHTF2 WNK2 WDR6 MLEC SPSB3 MYOD1 HBA2 PITX2 ACVR2B LDHA TBC1D4 NFKBIA BTBD6 TMBIM1 FLOT2 IFIT1 DAAM2 DDIT4 MYO18B FRZB AFF1 DEPP1 ZFP62 PACSIN3 DUSP1 LRRC3B FMO3 TRIB1 MYL1 SLC37A4 SLC24A3 BTG2 MLXIP PPP1R1A MYL11 SKIC2 CARM1 FLOT1 TTN FGF13
Column: 11357_2010_9140_MOESM1_ESM.xls-Cluster_1-Unnamed_1
Caption: baseline samples within a study group with statistical threshold p value <0.05 and |FC| >**1**  (XLS 8988 kb)

Genes (66): MRPL30 MED15 PRKAR2A GADD45A NFIL3 STK11 ETFA UBL4A MAP1S RABL6 CHERP AKAP8L LMNA AGL NFIX MYRIP STX10 LRP3 SGK1 AKT2 CFL1 DBP FHOD1 TPM4 DYRK1B CDC34 NSMF SVIL FASTK SMTN MT-ATP8 STIM1 SLC2A4 MKNK2 RNPEPL1 RNF216 NFATC3 SCRIB PPM1A PRRC2A ASB15 IRF2BP2 EIF3F TBX1 SYNE2 DPP7 FASN LYZ CAPZB RPL13A PIP4K2B BCAR1 FBXL17 SRL CHAF1B CDC14B ANKRD9 ABRA ZNF579 MGRN1 PKD1 FKBP1A HS6ST2 DVL1 DGKZ CTDNEP1
Column: 11357_2010_9140_MOESM1_ESM.xls-Cluster_2-Unnamed_1
Caption: baseline samples within a study group with statistical threshold p value <0.05 and |FC| >**1**  (XLS 8988 kb)

Genes (117): TFPI ACOT11 PDLIM1 TNNI1 SLC16A1 COX6A1 DDN SCGB1D2 FMC1 PAQR9 DCN TMEM120A TP53INP2 TPD52L1 ACKR3 ZNF556 PFDN2 ACTA2 CYP1B1 OXCT1 AKR1C3 KCNAB1 CSF1R ALOX5AP AKR1C2 SPOCK1 AKR1C1 C1QB ATP6V1F GSTO1 DNAJA4 MYOZ2 FMOD AKR1C4 MGP NUTF2 CIDEA CIB1 TIMP1 SLCO1A2 MDH1 DYNLL1 FAP KCNB1 SRPRB FBN1 EFEMP1 NPC2 MYL9 FLRT2 TIMM10 NME2 RBX1 TBCA ST3GAL6 H2BC5 ABCC12 SNX20 MAOA PLAAT4 CCND1 APP SCD NDUFS4 MYL6 MYOC MED23 LDHB BDH1 ANXA4 DNAJC15 FGF9 PRG4 DIRAS1 PLTP MFAP5 GSDMC MRPL47 GDF10 IFRD1 TAX1BP3 LIPE SLC2A3 CD9 CRYM ATP5MF C1QA DBI MGST1 NDUFB8 TFAM SLC14A1 TPM3 FOLR2 CCND2 PTPN3 PCOLCE2 CKB ALDH1A1 PROX1 RGL1 CD47 NDUFB6 MYL3 S100A10 TNNI3 DNAJA1 RIPOR2 CINP GSDME MAP1B PSME2 S100A6 CRIP1 MMP23B LY96 LPL
Column: 11357_2010_9140_MOESM1_ESM.xls-Cluster_3-Unnamed_1
Caption: baseline samples within a study group with statistical threshold p value <0.05 and |FC| >**1**  (XLS 8988 kb)

Genes (68): PIP5K1A SLC16A10 STBD1 CALM1 IGFBP5 MCL1 DVL1 EIF4G1 PIWIL2 RAD23A ZNF230 MTUS1 SLC38A4 TPI1 TBX1 NAA30 KCNJ11 STARD10 PGM2L1 DCTN1 ST13 MN1 TMEM94 RNPS1 APIP SLC29A2 CRTAP FOXO1 IER5 HDAC5 CACNG6 PKM RNF126 SAFB SGCA FOXO3 CAMK2A SCN1B PHKG1 DDX17 FKBP5 FBXO32 TSC22D3 TPM2 TBC1D17 MAPK6 TECR TLE5 SH2D1B MYL9 MBNL1 CAMK2B PDK4 SMTN OAT JPH2 FZD7 RORC PIGQ UCP3 TP63 DEPTOR MOB3B AHCYL1 ALDOA CALM3 TNNI2 MKNK2
Column: 11357_2010_9140_MOESM1_ESM.xls-Cluster_4-Unnamed_1
Caption: baseline samples within a study group with statistical threshold p value <0.05 and |FC| >**1**  (XLS 8988 kb)

Genes (40): UBE2G2 H2AZ1 DIAPH1 ZDHHC14 KIF22 MAP2K6 ATP5PD FABP3 G0S2 DGKG TFRC SLPI SIRT5 IDH3A HSPE1 HPSE DDT ATP6V1E1 IGFBP3 ABLIM1 TGFBI DLL1 ECI2 MRPS12 CA14 TXNIP MRPL33 NNMT KGD4 MTFP1 MRPL27 SLC38A1 NME1 TST PRICKLE4 COX7A2 UQCC2 HYAL1 MGST2 GOSR2
Column: 11357_2010_9140_MOESM1_ESM.xls-Cluster_5-Unnamed_1
Caption: baseline samples within a study group with statistical threshold p value <0.05 and |FC| >**1**  (XLS 8988 kb)

Genes (26): TRIM16 MOGAT1 EVI5 TPPP3 N4BP2 GLIPR2 COLQ VPS41 VPS8 SLC26A9 SLC36A2 LPCAT3 ZNF578 XPO4 RUBCN CEP15 POLH AUTS2 MYDGF PFDN6 RGS3 EDF1 SRGAP2 SULT1A1 STXBP6 CREB5
Column: 11357_2010_9140_MOESM1_ESM.xls-Cluster_6-Unnamed_1
Caption: baseline samples within a study group with statistical threshold p value <0.05 and |FC| >**1**  (XLS 8988 kb)

Genes (25): PWWP2B ALDH4A1 TUBA1B BTBD2 ARHGEF4 MXD4 GPAA1 CHAD CDH15 PLEC PLA2G10 MORC3 NEURL1 ING2 ARID3B ULK1 FGFR4 MAP3K7CL RAB40C TSPAN9 CCNG1 UBE2E3 COMT ZDHHC8 HDAC5
Column: 11357_2010_9140_MOESM1_ESM.xls-Cluster_7-Unnamed_1
Caption: baseline samples within a study group with statistical threshold p value <0.05 and |FC| >**1**  (XLS 8988 kb)

Genes (15): CES2 CHKB CFD FAM174C HDLBP PPIE BST2 DPT MUC20 PPP2R3A SYT15 CCR3 MLYCD HOXA5 TBCD
Column: 11357_2010_9140_MOESM1_ESM.xls-Cluster_8-Unnamed_1
Caption: baseline samples within a study group with statistical threshold p value <0.05 and |FC| >**1**  (XLS 8988 kb)

Paper: PMC2926854
